Gene lists read by software from the paper's tables and supplementary files (Rummagene). Names were converted to human gene symbols, whatever the organism studied; row order is not kept.

Genes (7): ALAD ALAS1 CPO FECH HMBS PPOX UROD
Column: v1.xml-Table_1-Unnamed_0

Paper: PMC7252266
